Gene lists read by software from the paper's tables and supplementary files (Rummagene). Names were converted to human gene symbols, whatever the organism studied; row order is not kept.

Genes (7): ARHGAP26, ERC1, F11R, HOOK1, JAK2, UBE2D4, ZC3H4
Column: 41392_2025_2245_MOESM1_ESM.docx-6-GPBP1L1

Genes (7): ARID1A, CDK14, GFRA1, ITCH, PPARGC1B, RP2, SLC16A7
Column: 41392_2025_2245_MOESM1_ESM.docx-6-PRPF38B

Genes (7): AMD1, CBL, GATAD2B, GPRASP3, MMP16, PLXNA1, TTC9
Column: 41392_2025_2245_MOESM1_ESM.docx-6-SSX2IP

Genes (7): AGO1, BCAT1, LPP, MLLT3, PURB, UACA, XIAP
Column: 41392_2025_2245_MOESM1_ESM.docx-6-RSBN1

Genes (6): BOD1L1, DCAF12, ITPR2, RANBP10, TMEM106B, YBX1
Column: 41392_2025_2245_MOESM1_ESM.docx-6-GATAD2B

Paper: PMC12075849
